Source: Rummagene, which extracts columns of genes from supplementary tables. Genes are given as human symbols even where the study used another organism, and not in the table's order.

Genes (8): BRAF, NRAS, KIT, BRCA2, KRAS, EGFR, MET, PIK3CA
Column: 41598_2025_8039_MOESM1_ESM.xlsx-Supplementary_Table_S3a-Supplementary_Table_S3a_Optimal_DNA_input_analysis_in_the_reference_HD701_sample

Genes (7): KRAS, EGFR, BRCA2, PIK3CA, NRAS, MET, BRAF
Column: 41598_2025_8039_MOESM1_ESM.xlsx-Supplemetary_Table_S5-Unnamed_1

Genes (20): IDH1, PIK3CA, GNAS, CDKN2A, BRCA1, NRAS, ALK, AKT1, EGFR, TERT, BRAF, MET, ERBB2, KIT, GNAQ, ATRX, KRAS, HRAS, PDGFRA, TP53
Column: 41598_2025_8039_MOESM1_ESM.xlsx-Supplementary_Table_S6-Unnamed_3

Genes (42): EGFR, RAD51B, PIK3CA, RAD54L, H3C2, TERT, BARD1, FGFR3, GNAS, ATM, ATRX, BRIP1, CDK4, POLE, CHEK2, KIT, BRCA2, IDH1, BRCA1, SMAD4, CHEK1, RAD51D, SF3B1, TP53, ERBB2, PALB2, GNAQ, KRAS, CDK12, PDGFRA, CDKN2A, MDM2, MET, FOXL2, STK11, BRAF, NRAS, ALK, AKT1, HRAS, POLD1, RET
Column: 41598_2025_8039_MOESM1_ESM.xlsx-Supplementary_Table_S7-Unnamed_3

Genes (61): FGFR3, H3-3A, CDK4, CDKN2A, RAD51B, HRAS, SF3B1, RAD51D, ATM, BRAF, CDK12, DICER1, STK11, PTPN11, ROS1, FANCL, ERBB4, RAD54L, ERBB2, ATRX, RAD51C, NRAS, MDM2, H3C2, H3-3B, RAC1, BRCA2, TERT, CHEK1, SMAD4, FBXW7, GNAS, GNA11, FGFR1, FOXL2, POLD1, PIK3CA, IDH2, BRIP1, MET, RET, RAF1, DDR2, CTNNB1, BRCA1, MYOD1, KRAS, TP53, AKT1, MAP2K1, KIT, GNAQ, BARD1, IDH1, POLE, PALB2, EGFR, CHEK2, PDGFRA, FGFR2, ALK
Column: 41598_2025_8039_MOESM1_ESM.xlsx-Supplementary_Table_S8-Unnamed_1

Paper: PMC12214661
